Paper: PMC10598495
Gene lists read by software from the paper's tables and supplementary files (Rummagene). Names were converted to human gene symbols, whatever the organism studied; row order is not kept.

Column: main.nxml--Target_gene
Caption: the internal control was expressed as 2−ΔΔCt. The primer sequences were as follows (see **Table 1**)  Primer sequences for RT‒qPCRα-SMACOL1A1COL5A2FNCTGFGAPDH
Genes (5): CCN2, COL1A1, COL5A2, FN1, GAPDH
